Paper: PMC11460324 (part 3 of 3)
Source: Rummagene, which extracts columns of genes from supplementary tables. Genes are given as human symbols even where the study used another organism, and not in the table's order.

Column: pr4c00308_si_004.xlsx-Automated_20mio_21min-Unnamed_1
Genes (1027): AAK1, AAMP, ABCE1, ABCF1, ABCF2, ABL2, ACAT1, ACAT2, ACBD3, ACIN1, ACOT1, ACTL6A, ADD1, ADD2, ADD3, ADNP, ADRM1, ADSL, AFDN, AFTPH, AGAP3, AGGF1, AGPAT3, AGPS, AGRN, AGTPBP1, AHCTF1, AHNAK, AHNAK2, AIMP1, AKAP1, AKAP12, AKAP13, AKAP9, ALMS1, ANK2, ANK3, ANKHD1, ANKRD17, ANKRD26, ANKRD28, ANKRD52, ANKS1A, AP3B1, APAF1, APC, ARAF, ARFGAP1, ARFGAP2, ARFGAP3, ARFGEF1, ARGLU1, ARHGAP21, ARHGEF1, ARHGEF12, ARID1A, ARID1B, ARID3B, ARMC6, ARPC1A, ARPC1B, ASCC3, ATAD3B, ATAD5, ATF7IP, ATG2B, ATP1A1, ATRX, ATXN2L, AVEN, BABAM1, BAG2, BAG3, BAG4, BCLAF1, BCOR, BICD2, BIRC6, BLTP3B, BOD1L1, BPTF, BRAP, BRCA1, BRCA2, BRD4, BRD8, BRIP1, BUB1B, BUB3, C1QBP, C1orf52, CAAP1, CACTIN, CACYBP, CALD1, CALM1, CALR, CAMK2D, CAMSAP1, CAMSAP2, CAP1, CAPZA1, CAPZB, CARMIL1, CAST, CASZ1, CBX1, CCDC18, CCDC43, CCDC6, CCDC85C, CCDC88A, CCNT1, CCP110, CCT6A, CCT8, CD2AP, CD2BP2, CDC25C, CDC42BPB, CDC73, CDCA2, CDK12, CDK13, CDK5RAP2, CDKN2AIP, CDV3, CENPF, CEP131, CEP152, CEP170, CEP192, CEP250, CEP290, CEP350, CEP43, CEP44, CEP97, CFAP20, CFDP1, CHAF1B, CHAMP1, CHCHD4, CHD1, CHD4, CHD7, CHD8, CHEK1, CHMP2B, CHMP4B, CHMP5, CIAPIN1, CIC, CIP2A, CIZ1, CKAP5, CKM, CLCC1, CLINT1, CLIP1, CLMN, CLNS1A, CNOT1, CNOT10, CNOT12, CNOT7, CNOT9, COIL, COPB2, COPE, COPG2, COPS2, COPS3, COPS4, COPS5, COPS7A, COPS7B, COPS8, CORO1B, CORO1C, CPSF3, CPSF6, CPSF7, CRACD, CRNKL1, CRYBG3, CSNK2B, CSTF2, CSTF2T, CTR9, CTTN, CUX1, CWF19L2, CXXC1, DBN1, DBNL, DCAF5, DCP1A, DCP1B, DCTN2, DDB1, DDX10, DDX19A, DDX20, DDX41, DDX42, DDX46, DDX51, DENND4C, DGCR8, DHX57, DHX8, DIAPH1, DIAPH3, DIDO1, DLG1, DLG5, DNAJB1, DNMBP, DOCK4, DPYSL2, DPYSL4, DR1, DSC1, DSG1, DST, DTL, DVL2, DVL3, DYNC1I2, DYNC1LI2, DYNC2H1, DYNLL2, DYNLRB1, EAPP, ECD, EDC4, EDRF1, EEA1, EEF1D, EEF1E1, EFHD2, EGLN1, EHBP1, EHD4, EHMT1, EHMT2, EIF2A, EIF2B5, EIF2S3, EIF3A, EIF3B, EIF3C, EIF3G, EIF3J, EIF4B, EIF4E2, EIF4ENIF1, EIF4G1, EIF4G3, EIF5, EIF6, ELOB, ELOC, ELP2, ELP5, ELP6, EML4, EMSY, ENTR1, EP400, EPB41, EPB41L2, EPB41L3, EPHA2, EPRS1, EPS15, EPS15L1, ERBIN, ERC1, ERCC3, ERCC5, ERCC6L, EXOC4, EXOSC9, EZR, FABP5, FADS2, FAM111B, FAM114A2, FAM120A, FAM169A, FAM91A1, FANCD2, FANCI, FASN, FASTKD5, FBXO7, FCHO2, FIGNL1, FIP1L1, FKBP15, FLNA, FLNB, FLOT2, FNBP4, FUBP1, GAB1, GAPVD1, GATAD2B, GCC2, GCLM, GCN1, GDPD3, GEMIN4, GEMIN5, GEMIN6, GET3, GFM1, GFUS, GIGYF2, GIT2, GKAP1, GLS, GNAQ, GOLGA2, GOLGA3, GOLGA4, GOLGB1, GPATCH1, GPATCH8, GPHN, GPN1, GPRIN1, GPS1, GRIPAP1, GSE1, GSK3A, GTF2E1, GTF2F1, GTF3C1, GTF3C3, H1-4, H2AX, HAT1, HAUS6, HBS1L, HCFC1, HDAC2, HDGF, HDGFL2, HDLBP, HELLS, HEXIM1, HGS, HIP1R, HLTF, HMGB1, HMGN1, HMMR, HNRNPF, HOOK1, HPF1, HRNR, HSPA4, HTATSF1, HTT, HUWE1, IBTK, ICE1, IDI1, IFIT5, IFT74, IGBP1, IGF2R, IK, ILF2, INA, INTS12, IRF2BP2, IRS4, ITPR1, ITPR2, ITPRID2, ITSN1, ITSN2, JMJD1C, JPT1, KAT6A, KDM3B, KDM4B, KEAP1, KIAA1671, KIDINS220, KIF11, KIF14, KIF15, KIF16B, KIF20B, KIF4A, KIF5B, KIF7, KLC1, KLC2, KMT2D, KNL1, KPNA1, KPNB1, KRT16, KRT6A, KRT6B, KRT76, KRT9, KTN1, LANCL2, LCOR, LEO1, LGALS3BP, LIG1, LIMA1, LIMCH1, LIMD1, LMCD1, LMO7, LRBA, LRRFIP1, LRWD1, LSM12, LSM2, LSM3, LSM4, LSM6, LSM8, LUC7L3, LUZP1, MACF1, MAD1L1, MAD2L1, MAEA, MAGED1, MAGED2, MAP1A, MAP1B, MAP3K7, MAP4, MAP4K4, MAP7D3, MAPK9, MAPRE1, MAPRE2, MARK2, MASTL, MAT2A, MBD1, MCM2, MCM6, MCM7, MDC1, ME1, MEAF6, MED1, METAP2, METTL2B, METTL3, MFAP1, MGA, MIA3, MIS18BP1, MKRN2, MLH1, MON2, MPHOSPH8, MPHOSPH9, MPRIP, MRE11, MRPL11, MRPL12, MRPL23, MRPL41, MRPS11, MRPS16, MRPS2, MRPS26, MRPS30, MRPS5, MRTFB, MSH3, MSI2, MTA1, MTA3, MTDH, MTF2, MTMR6, MTUS1, MYH14, MYH9, MYL6, MYL6B, MYO18A, MYO1B, MYO9B, MYSM1, N4BP1, N4BP2, NAA10, NAPA, NASP, NBN, NBR1, NCAPD2, NCOA2, NCOA6, NCOA7, NCOR1, NCOR2, NDC1, NDUFS7, NECAP2, NEDD1, NEK1, NELFA, NELFB, NFIA, NIN, NKAP, NKAPD1, NLE1, NMT1, NOL11, NOL6, NOL8, NOP10, NOP56, NOP58, NR3C1, NRBF2, NSFL1C, NSRP1, NT5DC1, NUCKS1, NUDC, NUDCD2, NUDT19, NUDT21, NUDT5, NUFIP2, NUMA1, NUMBL, NUP107, NUP133, NUP214, NUP50, OBI1, OFD1, OPTN, ORC2, OSGEP, OXSR1, PAAF1, PABPC1, PAF1, PAFAH1B2, PAK2, PALLD, PALM2AKAP2, PANK4, PAPOLA, PARD3, PARG, PARVA, PAXBP1, PCF11, PCM1, PCNA, PCNP, PCNT, PDAP1, PDCD5, PDCL3, PDLIM3, PDS5A, PDS5B, PDXDC1, PDZD8, PEG10, PELO, PES1, PEX19, PFDN2, PHAX, PHF14, PHF3, PHF6, PHRF1, PIBF1, PIH1D1, PIK3C2A, PLEKHA5, PLIN3, PLRG1, PML, PMS1, PNISR, PNN, POLA1, POLD3, POLR1B, POLR2A, POMP, PPAT, PPFIA1, PPFIBP1, PPIH, PPIL1, PPIL2, PPIL3, PPIL4, PPM1F, PPP1CA, PPP1CB, PPP1R10, PPP1R12A, PPP2CA, PPP2R5D, PPP4R3A, PPP6R1, PPP6R3, PRCC, PRDM2, PREP, PRKAA1, PRKCSH, PRP4K, PRPF19, PRPF3, PRPF4, PRPF40A, PRR14L, PRRC2A, PRRC2B, PRRC2C, PRUNE1, PSMA1, PSMA2, PSMA3, PSMA4, PSMA5, PSMA6, PSMA7, PSMB1, PSMB2, PSMB3, PSMB4, PSMB5, PSMB6, PSMB7, PSMC1, PSMC2, PSMC3, PSMC4, PSMC5, PSMC6, PSMD1, PSMD10, PSMD2, PSMD3, PSMD7, PSME3, PSME3IP1, PSME4, PSMF1, PSMG1, PSMG2, PTK2, PTK7, PTPN12, PTPN13, PUF60, PURA, PURB, PUS7, QSER1, RAB11FIP1, RAB1A, RAB21, RAB3B, RAB3GAP1, RAB3GAP2, RAB5C, RABEP1, RABGAP1, RABGAP1L, RAD18, RAI14, RALGAPA1, RANBP2, RANBP3, RANGAP1, RAPH1, RARS1, RASAL2, RASSF8, RAVER2, RB1, RB1CC1, RBBP4, RBBP5, RBBP7, RBM10, RBM17, RBM20, RBM22, RBM26, RBM27, RBM33, RBM34, RBMX, RBMXL1, RCOR1, RCOR3, RDX, REPS1, RFC1, RFLNB, RIF1, RNF113A, RNF213, RNF214, ROCK1, ROCK2, RPA1, RPA2, RPAP2, RPAP3, RPL10, RPL13A, RPL18, RPL23, RPL24, RPL26, RPL27A, RPP25L, RPRD1B, RPRD2, RPS10, RPS19, RPS2, RPS6, RRAGC, RRBP1, RRM2, RRP15, RSBN1, RSBN1L, RSF1, RTF1, RTF2, RTN3, RUFY1, RUVBL2, SAP30BP, SART3, SBNO1, SCAF1, SCAF11, SCAF4, SCAPER, SCML2, SCRIB, SDE2, SDHA, SEC13, SEC23IP, SEC24B, SECISBP2, SEH1L, SEL1L, SERPINB1, SET, SETD2, SETD3, SETX, SF3A1, SF3A3, SF3B2, SF3B4, SFSWAP, SH3KBP1, SHMT1, SHTN1, SIPA1L3, SKA3, SKI, SKIC2, SKP1, SKP2, SLC12A2, SLC16A1, SLC1A5, SLC39A10, SLK, SLMAP, SMARCA4, SMARCA5, SMARCAD1, SMARCC2, SMARCE1, SMC1A, SMC4, SMG9, SMN1, SMNDC1, SNAP29, SNCA, SNRPA, SNRPB2, SNRPC, SNRPF, SNX1, SNX5, SOAT1, SP1, SPAG5, SPAG9, SPART, SPDL1, SPECC1, SPECC1L, SPEN, SPTAN1, SQSTM1, SRCAP, SREK1, SRFBP1, SRPK1, SRPK2, SRRM2, SRSF11, SRSF2, SRSF4, SRSF6, SRSF8, SSB, SSX2IP, STAM, STAM2, STAT1, STEEP1, STK33, STMN1, STRAP, STRIP1, STRN, STRN3, STRN4, SUB1, SUGP1, SUGP2, SUGT1, SURF6, SYAP1, SYNRG, TAB1, TACC1, TACC3, TAF1, TAF7, TARS3, TASOR, TASOR2, TBC1D15, TBC1D2B, TBC1D31, TBC1D4, TBC1D5, TBCB, TBL1XR1, TCERG1, TCF20, TCF25, TCHP, TCOF1, TCP1, TDRD3, TENT4B, TES, TEX264, TFDP1, TFIP11, THOC2, THOP1, TIMELESS, TIMM29, TJP1, TJP2, TKT, TLE3, TLN1, TMCO1, TMF1, TMOD3, TMPO, TNIP1, TNRC6A, TNRC6B, TOE1, TOPBP1, TOX4, TP53BP1, TP53BP2, TPD52, TPD52L2, TPR, TRIO, TRIP11, TRIP4, TRIR, TRMT1, TRMT5, TSG101, TTC28, TTF2, TTK, TUBA1C, TWF1, TXNL1, U2SURP, UBAP2, UBAP2L, UBE2A, UBE2E3, UBE2I, UBE2O, UBFD1, UBLCP1, UBR5, UFD1, UHRF1, UIMC1, UNC45A, URI1, USO1, USP14, USP15, USP16, USP24, USP47, USP8, UTRN, VANGL1, VCPIP1, VIM, VPS13C, VPS45, WAPL, WASF2, WASHC2C, WBP11, WDCP, WDHD1, WDR12, WDR33, WDR41, WDR44, WDR45, WDR62, WDR70, WDR82, WDR83, WIPI2, WIZ, WNK1, WNK2, WTAP, XAB2, XIAP, XPO7, XRCC4, XRCC5, XRN1, XRN2, YBX1, YEATS2, YJU2, YLPM1, YTHDF3, YWHAB, YWHAE, YWHAG, YY1, ZBTB10, ZBTB21, ZBTB33, ZBTB9, ZC3H11A, ZC3H14, ZC3H18, ZC3H4, ZC3HC1, ZCCHC8, ZDBF2, ZEB1, ZEB2, ZFC3H1, ZFP91, ZFR, ZFYVE16, ZFYVE9, ZHX3, ZMYM2, ZMYM3, ZMYM4, ZMYND8, ZNF106, ZNF148, ZNF217, ZNF24, ZNF280C, ZNF281, ZNF318, ZNF536, ZNF609, ZNF622, ZNF638, ZNF687, ZRANB2, ZZZ3

Column: pr4c00308_si_005.xlsx-Manual-Unnamed_4
Genes (1489): AAR2, AASDHPPT, ABCD3, ABCE1, ABCF1, ABCF2, ACACA, ACACB, ACAT1, ACIN1, ACLY, ACOT1, ACOT7, ACOT9, ACSL3, ACTC1, ACTL6A, ACTN4, ACTR2, ADAR, ADD3, ADISSP, ADNP, ADPRS, ADRM1, AFDN, AFG3L2, AGO2, AHCTF1, AHCY, AHNAK, AHNAK2, AHSA1, AIMP1, AKAP1, AKAP12, AKAP13, AKAP8L, AKT1, AKT2, ALDH18A1, ALDH1A2, ALDH3A2, ALMS1, ALYREF, AMOTL1, ANAPC1, ANK3, ANKHD1, ANKRD17, ANKRD28, ANKRD52, ANKS1A, ANLN, ANXA2, AP1M1, AP2M1, AP3D1, AP3S1, APBB1, APC, APOBEC3C, AQR, ARAF, ARCN1, ARF4, ARF5, ARFGAP1, ARFGEF3, ARHGAP21, ARHGEF12, ARHGEF17, ARHGEF2, ARHGEF7, ARID1A, ARID1B, ARID3A, ARID3B, ARL1, ARL2, ARL8B, ARPC2, ARPC3, ARPIN, ASCC3, ASNS, ASS1, ATAD2, ATAD3A, ATG2B, ATG4C, ATP1A1, ATP2A2, ATP2B1, ATP5F1A, ATP5F1B, ATP5F1C, ATP6V1A, ATPAF1, ATRX, ATXN2, ATXN2L, AURKB, AVEN, BACC1, BAG2, BAG3, BANF1, BAP1, BAZ1B, BAZ2A, BCAP31, BCAS2, BCAS3, BCKDHA, BCLAF1, BCOR, BCR, BICD2, BIRC6, BLTP2, BLTP3B, BLVRA, BMS1, BOD1L1, BPTF, BRAP, BRCA2, BRD4, BRIP1, BTAF1, BUB1B, BUB3, C1QBP, C1orf198, C1orf35, C2CD5, C6orf120, CACTIN, CACYBP, CAD, CALD1, CALML5, CAMK1, CAMK2D, CAMSAP1, CAND1, CANX, CAPN1, CAPN2, CAPRIN1, CAPZA1, CAPZB, CARMIL1, CASP14, CASP3, CAST, CBS, CBX3, CBX8, CCAR2, CCDC124, CCDC138, CCDC25, CCDC43, CCDC47, CCDC6, CCDC85C, CCDC86, CCNK, CCNT1, CCP110, CCT2, CCT3, CCT4, CCT5, CCT6A, CCT7, CCT8, CD2AP, CDC5L, CDIPT, CDK1, CDK11B, CDK16, CDK5RAP2, CDK6, CDV3, CDYL, CENPV, CEP152, CEP170, CEP290, CEP350, CEP44, CETN2, CFDP1, CGN, CHAF1A, CHAF1B, CHAMP1, CHD1, CHD1L, CHD3, CHD4, CHD7, CHD8, CHERP, CHMP2B, CHMP4B, CHMP7, CHORDC1, CHTF8, CHTOP, CHUK, CIP2A, CIZ1, CKAP4, CKAP5, CKB, CLCC1, CLINT1, CLIP1, CLTC, CMAS, CMTR1, CNDP2, CNN3, CNOT1, CNOT2, COPA, COPB1, COPG2, COPS2, COPS3, COPS4, COPS5, COPS6, COPS7A, COPS7B, COPS8, CORO1B, CPNE1, CPSF1, CPSF3, CPSF4, CPSF6, CRK, CRKL, CRNKL1, CRTC1, CRYBG3, CSDE1, CSE1L, CSK, CSNK2A1, CSNK2A2, CSNK2B, CSPP1, CSTF2, CSTF2T, CSTPP1, CTNND1, CTPS1, CTR9, CTTN, CUL2, CUL4B, CUX1, CWC15, CYFIP1, DACH1, DARS1, DARS2, DBN1, DBNL, DBT, DCAF7, DCP1A, DCTN1, DDHD1, DDX1, DDX10, DDX17, DDX18, DDX20, DDX21, DDX23, DDX27, DDX39A, DDX39B, DDX3X, DDX41, DDX42, DDX46, DDX47, DDX5, DDX50, DDX52, DDX54, DDX56, DDX6, DEK, DENND4C, DHFR, DHPS, DHX15, DHX16, DHX30, DHX35, DHX37, DHX9, DIAPH1, DICER1, DIDO1, DIMT1, DIS3, DLAT, DLD, DLG1, DLG5, DLGAP5, DNAJA2, DNAJA3, DNAJB1, DNAJC17, DNAJC9, DNMBP, DNMT1, DOCK11, DOT1L, DPM1, DPYSL2, DPYSL3, DPYSL4, DPYSL5, DRG1, DSG1, DSP, DST, DUT, DVL1, DVL2, DVL3, DYNC1H1, E2F6, EBNA1BP2, ECD, ECH1, ECPAS, EDC4, EDF1, EEF1A1, EEF1B2, EEF1D, EEF2, EEF2K, EFHD2, EHBP1, EIF2A, EIF2S1, EIF2S2, EIF2S3, EIF3A, EIF3B, EIF3D, EIF3F, EIF3I, EIF4A1, EIF4A3, EIF4B, EIF4E2, EIF4ENIF1, EIF4G1, EIF4G2, EIF4G3, EIF4H, EIF5, EIF5B, EIF6, ELAC2, ELAVL1, ELOA, ELOC, ELP4, EMSY, ENAH, ENO1, ENO3, ENSA, ENTR1, EP400, EPB41, EPB41L2, EPB41L3, EPPK1, EPRS1, EPS15L1, ERBIN, ERC1, ERCC6L, ERH, ERLIN2, ESF1, ESS2, ESYT1, ETF1, ETFA, EWSR1, EXOC4, EXOSC10, EZR, FABP5, FAM50A, FAM91A1, FAR1, FARSA, FASN, FASTKD5, FBL, FBXO7, FERMT2, FIP1L1, FKBP15, FKBP3, FKBP4, FLNA, FLNB, FLOT1, FLOT2, FMR1, FNBP4, FTSJ3, FUBP1, FUBP3, FUS, FXR1, FXR2, G3BP1, G6PD, GAK, GANAB, GAPDH, GAPDHS, GAPVD1, GART, GATAD2A, GATAD2B, GATD3, GBF1, GCC2, GCN1, GEMIN2, GEMIN5, GFPT1, GIGYF2, GLE1, GLUD1, GLYR1, GMPS, GNL2, GNL3, GOLGA3, GOLGA4, GOLGA5, GOLGB1, GOPC, GPATCH1, GPATCH8, GPHN, GPI, GPKOW, GPRIN1, GPS1, GSE1, GTF2A1, GTF2E1, GTF2E2, GTF2F1, GTF2F2, GTF2I, GTF3C1, GTF3C3, GTF3C5, GTPBP1, GTPBP4, H1-0, H1-10, H2BC21, H3C15, H4C1, HACD3, HACL2, HADH, HADHA, HADHB, HAT1, HAUS5, HAUS6, HCFC1, HDAC1, HDAC2, HDAC5, HDDC2, HDGF, HDGFL2, HDLBP, HEATR1, HECTD1, HELLS, HEXIM1, HGS, HINT1, HIVEP1, HK1, HLCS, HLTF, HM13, HMG20A, HMGB1, HMGB2, HMGB3, HMGCS1, HMGN2, HNRNPA1, HNRNPA2B1, HNRNPA3, HNRNPAB, HNRNPC, HNRNPD, HNRNPDL, HNRNPF, HNRNPH1, HNRNPH3, HNRNPK, HNRNPL, HNRNPM, HNRNPR, HNRNPU, HNRNPUL1, HNRNPUL2, HP1BP3, HSD17B10, HSP90AA1, HSP90AB1, HSP90B1, HSPA2, HSPA4, HSPA4L, HSPA5, HSPA8, HSPA9, HSPD1, HTATSF1, HYOU1, IARS1, IARS2, IBTK, ICE1, IDH3B, IFT74, IFT81, IGBP1, IGF2BP1, IGF2BP3, IK, IKBKB, IKBKG, ILF2, ILF3, INA, INPP5F, IPO11, IQCB1, IQGAP1, IRAK1, IRS2, IRS4, ISYNA1, ITPK1, ITSN1, ITSN2, JADE3, JMJD1C, JPT1, JUP, KARS1, KDM1A, KDM3B, KEAP1, KHDRBS1, KHDRBS3, KHSRP, KIAA1671, KIDINS220, KIF11, KIF14, KIF15, KIF16B, KIF1A, KIF1B, KIF20A, KIF21A, KIF22, KIF23, KIF2A, KIF2C, KIF3A, KIF4A, KIF4B, KIF5A, KIF5B, KIF7, KIFBP, KIFC1, KLC1, KLC2, KLK7, KMT2A, KMT2B, KMT2D, KNL1, KNOP1, KPNA2, KPNA6, KPNB1, KRT18, KTN1, LARP1, LARP7, LARS1, LAS1L, LASP1, LBR, LDHA, LDHB, LENG8, LIG3, LIMA1, LIMD1, LMNA, LMNB1, LMNB2, LMO7, LPP, LRBA, LRPPRC, LRRC40, LRRFIP1, LRWD1, LSG1, LSM12, LTV1, LUC7L, LUC7L2, LUC7L3, LUZP1, LYZ, MACF1, MACROH2A1, MACROH2A2, MAGED1, MAGT1, MAP1A, MAP1B, MAP2K1, MAP2K2, MAP3K7, MAP4, MAP4K5, MAP7D1, MAP7D3, MAPRE1, MAPRE2, MARK3, MAST4, MASTL, MAT2A, MATR3, MBD3, MCCC1, MCCC2, MCM2, MCM3, MCM4, MCM5, MCM6, MCM7, MDC1, MDN1, MECP2, MED1, MED12, MED20, MED22, MFAP1, MGA, MIA3, MICALL1, MKI67, MLF2, MLH1, MOB3A, MORC2, MOV10, MPRIP, MRE11, MRPL22, MRPL23, MRPL24, MRPL39, MRPL41, MRPL47, MRPS10, MRPS22, MRPS25, MRPS26, MRPS31, MRPS34, MRPS35, MRPS5, MRPS9, MRTFB, MRTO4, MSANTD2, MSH2, MSH3, MSH6, MTA1, MTA2, MTA3, MTCH1, MTDH, MTHFD1, MTMR1, MTMR6, MTREX, MTUS1, MUC17, MYBBP1A, MYH1, MYH10, MYH9, MYL6, MYO1B, MYO6, MYO9B, NAA10, NAA15, NACA, NAE1, NAMPT, NAP1L1, NAP1L4, NARS1, NASP, NAT10, NCAPH, NCK1, NCKAP1, NCLN, NCOA2, NCOA5, NCOA6, NCOR1, NCOR2, NDRG1, NDUFS7, NEFL, NEK1, NEK4, NELFCD, NELFE, NF1, NFIB, NHLRC2, NIFK, NKAPD1, NKRF, NME1, NME2, NMT1, NNT, NOC3L, NONO, NOP10, NOP14, NOP16, NOP56, NOP58, NPEPPS, NPLOC4, NPM1, NRBF2, NSDHL, NSF, NSUN2, NT5DC1, NT5DC2, NUBP2, NUCKS1, NUCLEOLIN, NUDC, NUDCD3, NUDT21, NUDT5, NUFIP2, NUMA1, NUP107, NUP133, NUP153, NUP155, NUP205, NUP214, NUP50, NUP54, NUP93, NUP98, NVL, NXF1, OCRL, OFD1, OGA, OGT, ORC2, OSBPL8, OXCT1, PA2G4, PAAF1, PABPC1, PABPC4, PABPN1, PAF1, PAICS, PAK2, PAK4, PALD1, PALLD, PAPOLA, PARD3, PARP1, PARP2, PASK, PAXBP1, PBRM1, PC, PCBP1, PCBP2, PCCA, PCCB, PCF11, PCID2, PCM1, PCMT1, PCNA, PCNT, PDAP1, PDCD11, PDCD4, PDCD5, PDHA1, PDHB, PDIA3, PDIA4, PDLIM1, PDLIM3, PDLIM5, PDXDC1, PEAK1, PES1, PEX1, PEX5, PFAS, PFDN5, PFKL, PFKM, PFKP, PFN1, PGAM1, PGAM5, PGRMC2, PHAX, PHB2, PHF10, PHF6, PHIP, PIH1D1, PIK3C3, PIK3R1, PIK3R2, PIP4K2A, PIP4K2C, PIP5K1A, PKM, PKN2, PLEC, PLEKHA1, PLEKHA5, PLEKHA7, PLIN3, PLOD1, PLS3, PML, PMS2, PNISR, PNN, POGZ, POLA1, POLD2, POLDIP3, POLR1A, POLR1C, POLR2A, POLR2B, POLR2E, POLR3A, POLR3C, POM121C, POMP, POP7, PPA1, PPFIA1, PPFIBP1, PPHLN1, PPIA, PPIB, PPIL1, PPM1F, PPM1G, PPME1, PPP1CB, PPP1R10, PPP1R12A, PPP1R2, PPP1R37, PPP2R5D, PPP4R3A, PRDX1, PRDX6, PRKAA1, PRKCD, PRKCI, PRKDC, PRMT1, PRMT5, PRMT7, PRP4K, PRPF19, PRPF3, PRPF31, PRPF40A, PRPF6, PRPF8, PRPS1, PRPSAP2, PRRC2A, PRRC2B, PRRC2C, PRUNE1, PSIP1, PSMA1, PSMA2, PSMA3, PSMA4, PSMA5, PSMA6, PSMA7, PSMB1, PSMB2, PSMB3, PSMB4, PSMB5, PSMB7, PSMC1, PSMC2, PSMC3, PSMC4, PSMC5, PSMC6, PSMD1, PSMD10, PSMD14, PSMD2, PSMD3, PSMD4, PSMD7, PSME3, PSME3IP1, PSME4, PSMG2, PSPC1, PTBP1, PTBP2, PTCD3, PTMA, PTPN1, PTPN11, PTPN13, PTPN14, PTPN2, PTPN23, PUF60, PUS7, PXN, PYCR1, PYCR2, PYCR3, PYGB, PYGL, QNG1, QSER1, RAB11FIP1, RAB13, RAB18, RAB1B, RAB21, RAB2A, RAB34, RAB35, RAB3GAP1, RAB5A, RAB5C, RAB6A, RAB6B, RABEP1, RABL6, RAC3, RACGAP1, RACK1, RAD21, RAD23B, RAD50, RAD51, RAE1, RAI14, RALGAPB, RALY, RANBP1, RANBP2, RANBP3, RANGAP1, RAPGEF6, RARS1, RASSF8, RB1CC1, RBBP4, RBBP6, RBBP7, RBM11, RBM12, RBM12B, RBM14, RBM17, RBM22, RBM26, RBM27, RBM28, RBM3, RBM33, RBM39, RBM7, RBM8A, RBMX, RBX1, RCC1, RCC2, RCOR1, RDX, RECQL, RECQL5, REPS1, REXO4, RFC1, RFX5, RHEB, RIF1, RIOK1, RNF113A, RNF40, RNPS1, ROCK2, RPA1, RPA2, RPA3, RPAP3, RPF1, RPL10, RPL10A, RPL11, RPL13, RPL13A, RPL14, RPL17, RPL18A, RPL19, RPL21, RPL23, RPL23A, RPL24, RPL26, RPL27, RPL27A, RPL28, RPL3, RPL30, RPL32, RPL35A, RPL36, RPL4, RPL5, RPL7, RPL7L1, RPL8, RPN1, RPRD1B, RPRD2, RPS12, RPS14, RPS15, RPS15A, RPS16, RPS18, RPS2, RPS20, RPS21, RPS24, RPS26, RPS27L, RPS28, RPS3, RPS3A, RPS4X, RPS6, RPS6KA3, RPS7, RPS9, RRAS2, RRP12, RRP1B, RRP7A, RRS1, RSF1, RTCB, RTF1, RTKN, RTRAF, RUVBL1, RUVBL2, S100A7, S100A8, S100A9, SACS, SAE1, SAFB, SAFB2, SAMHD1, SAP18, SAP30BP, SART1, SART3, SATB1, SBNO1, SCIN, SCML2, SCRIB, SCYL2, SEC11A, SEC16A, SEC22B, SEC23IP, SEC61A1, SEC63, SENP3, SERBP1, SERPINB3, SERPINH1, SET, SF1, SF3A1, SF3A2, SF3A3, SF3B1, SF3B2, SF3B3, SF3B4, SF3B6, SFPQ, SH3RF1, SHKBP1, SHMT2, SHTN1, SIN3A, SIN3B, SKA3, SKIC2, SLAIN1, SLC25A1, SLC25A10, SLC25A11, SLC25A13, SLC25A3, SLC25A5, SLC25A6, SLK, SLTM, SLU7, SLX9, SMARCA1, SMARCA4, SMARCA5, SMARCC1, SMARCC2, SMARCD1, SMARCE1, SMC1A, SMC3, SMC4, SMC6, SMCHD1, SMG7, SMG9, SMN1, SNAP29, SNCA, SND1, SNRNP200, SNRNP70, SNRPA, SNRPA1, SNRPB2, SNRPD1, SNRPD2, SNRPD3, SNRPE, SNRPF, SNW1, SNX1, SNX2, SNX5, SNX6, SON, SPAG5, SPAG9, SPATS2, SPCS2, SPDL1, SPEN, SPTAN1, SPTBN1, SREK1, SRM, SRP14, SRP68, SRP72, SRP9, SRPK1, SRPRA, SRRM1, SRRM2, SRSF1, SRSF11, SRSF2, SRSF4, SRSF7, SRSF9, SSB, SSBP1, SSX2IP, STAMBP, STAT1, STAT3, STAU1, STAU2, STEEP1, STIP1, STK38, STK4, STMN1, STRAP, STT3B, STXBP1, SUB1, SUCLA2, SUCLG1, SUGP1, SUGP2, SUGT1, SUMO1, SUMO2, SUN1, SUPT16H, SUPT5H, SURF4, SUV39H2, SVIL, SYAP1, SYNCRIP, TACC3, TADA2B, TAF1, TAF15, TAF6L, TAF7, TAF9, TAF9B, TAGLN2, TANC1, TANGO6, TARDBP, TARS1, TASOR, TBC1D15, TBC1D4, TBC1D8, TBCB, TBK1, TBL3, TCERG1, TCF20, TCF7, TCHP, TCOF1, TCP1, TECR, TENT4B, TES, TFAM, TFIP11, THOC2, THOC7, THRAP3, TIPRL, TJP1, TJP2, TKT, TLN1, TM9SF3, TMA7, TMPO, TNIK, TNRC6B, TOMM22, TOP1, TOP2A, TOP2B, TOX4, TP53BP1, TP53BP2, TPD52L2, TPM4, TPR, TPX2, TRA2A, TRA2B, TRAP1, TRIM24, TRIM25, TRIM28, TRIM33, TRIM9, TRIP11, TRIP4, TRIR, TRMT10C, TRMT11, TRMT6, TSLIG3A, TSLIG3B, TSNAX, TSR1, TTC28, TTK, TTLL12, TUBA1B, TUBB, TUBB2B, TUBB4A, TUBB4B, TUBB6, TUBG1, TUBGCP2, TUBGCP5, TUFM, TXLNA, U2AF2, U2SURP, UBA1, UBA2, UBAP2, UBAP2L, UBE2I, UBE2M, UBE2N, UBE2O, UBFD1, UBLCP1, UBR4, UBTF, UCHL5, UCKL1, UFD1, UHRF1, UNC45A, UPF1, UQCRC1, UQCRC2, USO1, USP14, USP15, USP36, USP39, USP7, USP9X, UTP18, UTRN, VAMP3, VAPB, VARS1, VBP1, VCP, VCPIP1, VIM, VPS26A, WAPL, WARS1, WBP11, WDCP, WDHD1, WDR11, WDR33, WDR36, WDR43, WDR44, WDR45, WDR62, WDR70, WDR82, WIPI2, WIZ, WNK1, WRN, WRNIP1, WWOX, XAB2, XIAP, XPC, XPOT, XRCC4, XRCC5, XRCC6, XRN1, XRN2, YAP1, YBX1, YBX3, YEATS2, YJU2, YKT6, YLPM1, YTHDC2, YTHDF1, YWHAB, YWHAE, YWHAZ, ZBTB10, ZBTB33, ZBTB9, ZC3H11A, ZC3H15, ZC3H18, ZC3HAV1, ZC3HC1, ZDBF2, ZFR, ZHX3, ZMAT2, ZMPSTE24, ZMYM2, ZMYM4, ZMYND8, ZNF280C, ZNF318, ZNF326, ZNF512B, ZNF609, ZNF622, ZNF638, ZRANB2, ZYX

Column: pr4c00308_si_005.xlsx-Automated-Unnamed_4
Genes (427): ACIN1, ACOT1, AFDN, AHNAK, AIF1L, ALDH1A2, ALMS1, ALYREF, ANKHD1, ANKRD17, ANKS1A, ANLN, ANXA2, ARB2A, ARFGAP1, ARFIP1, ARGLU1, ARHGAP18, ARHGAP21, ARID3B, ARNT, ARPIN, ATF7IP, ATG2B, ATG3, ATP1B3, ATP2A2, ATXN2L, BAZ1B, BAZ2A, BCL7A, BCLAF1, BCOR, BOD1L1, BRAF, BRAP, BTF3L4, BUB1B, C1orf198, C1orf52, CACTIN, CALD1, CAMSAP1, CAV1, CBX3, CCAR2, CCDC124, CCDC138, CCDC174, CCDC43, CCDC85C, CCDC97, CCNK, CCNT1, CCT2, CCT8, CD2AP, CDC5L, CDC73, CDV3, CENPC, CEP170, CEP192, CETN2, CFDP1, CHD4, CHD7, CHD8, CHMP4B, CHMP5, CKAP5, CKS1B, CLINT1, CNN3, COPG2, COPS4, COPZ1, CRKL, CRTC1, CRTC3, CSDE1, CSTF2, CSTF2T, CTNNBIP1, CTNND1, CTTN, CUEDC2, CWC15, DBNL, DCP1A, DCTN2, DDRGK1, DDX10, DDX41, DDX46, DENND4C, DHX9, DIDO1, DLG1, DLGAP5, DNAJB1, DNAJC17, DNAJC2, DNAJC8, DNMBP, DNMT1, DOT1L, DPY30, DPYSL4, DRG1, DSP, DVL3, EDF1, EEF1A1, EEF2, EFHD2, EHBP1, EIF4B, EIF4ENIF1, EIF4G1, EIF4G3, EIF4H, EIF5, ELP4, EMD, ENSA, EPB41, EPB41L2, EPB41L3, EPRS1, ERC1, ESF1, ESS2, EZR, FAM107B, FAM50A, FASN, FEN1, FIP1L1, FKBP3, FLNA, FUBP1, FUBP3, FUS, G3BP1, GAPVD1, GATAD2B, GCN1, GEMIN5, GIGYF2, GKAP1, GNL3L, GOLGA4, GPALPP1, GPATCH11, GSE1, GSTO1, GTF2F1, H1-4, H2BC21, H4C1, HCFC1, HDGFL2, HGS, HINT1, HLCS, HMG20A, HMGB2, HNRNPA2B1, HNRNPF, HNRNPU, HP1BP3, IFT74, IGF2BP1, IK, IQCB1, IRS4, ITPK1, JMJD1C, JPT2, KHSRP, KIAA1143, KIF11, KIF14, KIF15, KIF5B, KMT2D, KNOP1, KRT18, LAMB1, LARP1, LBR, LIMA1, LIMCH1, LIMD1, LRBA, LSG1, LSM12, LSM14A, LZIC, MAD2L2, MAGED1, MAGOHB, MAP1B, MAP4, MAP7D3, MAPRE1, MAPRE2, MARK3, MATR3, MCCC1, MDC1, MECP2, MED1, MED27, MED4, MFAP1, MKI67, MTA1, MTDH, MYH9, N4BP1, NAA30, NACC1, NASP, NAT10, NCOA2, NCOR1, NCOR2, NKAPD1, NME2, NMT1, NOLC1, NONO, NPM1, NSRP1, NUCKS1, NUCLEOLIN, NUDT21, NUMA1, NUP50, OFD1, OGA, PABPC1, PAICS, PAK2, PALLD, PAPSS1, PC, PCM1, PCMT1, PCNP, PCNT, PDAP1, PDCD5, PDLIM1, PEA15, PES1, PFN1, PGRMC2, PHAX, PIK3C2B, PIP4K2A, PLS3, PNISR, PNN, POLDIP3, POLR1D, PPP1R10, PPP2R5D, PPP4R3A, PRDM2, PRKDC, PRRC2A, PRRC2C, PSIP1, PSMA4, PSMA7, PSMC2, PSMD12, PSMD2, PSMD3, PSME3, PSME3IP1, PSMG1, PSPC1, PTMA, PUF60, PUS7, PXN, RABL6, RAI14, RALGAPA1, RAN, RANBP1, RANBP3, RANGAP1, RARS1, RBBP6, RBM10, RBM17, RBM26, RBM6, RBSN, REXO4, RFX5, RGPD3, RNPS1, RPAP3, RPL19, RPL23, RPL5, RPLP2, RPS2, RPS3A, RPS7, RRS1, RSBN1, RTF1, RUVBL1, SAP30BP, SART1, SART3, SBNO1, SCYL2, SDAD1, SERBP1, SET, SETD2, SF3A1, SF3B1, SF3B2, SH3GL1, SLC30A5, SLK, SLTM, SLX9, SMARCA5, SMN1, SNAP29, SNCA, SND1, SNRPA1, SNRPE, SNW1, SNX1, SON, SPART, SPC24, SPEN, SRP14, SRPK1, SRSF11, SSB, STAM2, STAT1, STAU1, STEEP1, STMN1, SUB1, SUGP1, SUGP2, SUMO2, SURF6, SYAP1, TADA3, TAF1, TAF3, TAF7, TAGLN2, TBCB, TCOF1, TEX9, TFIP11, THOC2, THOC7, THRAP3, TJP1, TMA7, TMPO, TMSB10, TNIK, TOP1, TOX4, TP53BP1, TPM1, TPM4, TPR, TPX2, TRAPPC11, TRIM28, TRIM56, TRIR, TTC28, TWF2, U2SURP, UBE2M, UBE2O, UBFD1, UBIAD1, UFD1, UNC45A, USP48, USP7, UTP6, UTRN, VAMP3, VCP, VCPIP1, VIM, VMA12, WDR33, WDR44, WDR70, WIZ, WWOX, XAB2, XRCC5, YKT6, YLPM1, ZC3H14, ZC3H4, ZMAT2, ZNF451, ZNF830, ZRANB2, ZSCAN18
